Paper: PMC8974433
Source: Rummagene, which extracts columns of genes from supplementary tables. Genes are given as human symbols even where the study used another organism, and not in the table's order.

Column: clincanres-27-4768-s001.xlsx-Table_S1_-_30042021-HUGO_Gene_Symbol
Caption: As depicted in the flow chart (extended data **Supplementary Fig. S1**)  Supplementary Data
Genes (196): TGFB2, MTA2, SCARA5, TNFRSF10B, PRICKLE1, CXCR2, PDCD1, CXCL13, AGR3, ZFPM2, HAL, CCL21, BDH1, TFEC, FPR3, MYBL2, LAG3, LMO4, CDH1, FCGBP, TIE1, TAF1A, KIR3DS1, CDH5, ZBTB7C, HAVCR2, PDGFC, FOXO3, ADAP2, KLRK1, RETNLB, KLRD1, CAPN9, PDCD1LG2, KIF15, ADGRL4, PI3, PTPRC, CD1A, CLTC, TNS1, SIRPA, CDH2, HLA-B, PLXDC2, TYMS, BEST2, IFNG, FBXO32, FBN1, C1QA, CD109, IL13, TAF4, ICOS, MCUB, CD59, RNF43, LILRB2, IL15, PLAGL2, POFUT1, IL10, CSF1R, MKI67, H2AJ, IL12A, ASPHD2, FHDC1, RASSF4, CRIPTO, CXCL16, TMEM237, ACE2, TRAT1, HPSE, PCOLCE, RBMS1, MFAP2, EOMES, LRG1, IL23A, ADNP, IL6, CXCL9, KIR2DL3, TGFB1, ZWINT, FLT3, CFI, STRN3, CD3D, CD19, GPSM2, CLEC14A, ACTB, CTLA4, CMTM2, CCL2, MGP, ZG16, EPDR1, CD1E, CD1B, TC2N, CD79A, GLT8D2, AXIN2, CEACAM7, CR2, CD8B, TGFB3, NT5C2, C1S, VEGFA, LDLRAD3, VEGFB, INHBA, DHRS11, DCN, BGN, B2M, FCRL5, COLEC12, KIR2DS2, TIMP3, CCL19, CD79B, CD8A, CA2, EMCN, TSPAN6, PMAIP1, RAB31, TNF, IL4, C1R, MITF, KIR3DL1, FRMD6, KIR2DL1, MSRB3, CD3G, DUSP4, PALLD, ERP27, TRIM59, CCL20, HLA-A, CD68, CD274, REG4, AMACR, SLC5A6, TRIB2, CCNA2, ICOSLG, AGR2, FCRL3, CDC25C, ACAP2, GZMK, ATP9A, CXCL10, TUG1, MS4A1, GAS1, C12orf57, UBB, COL6A2, VEGFC, PLSCR1, MUC13, C3, GPX1, QPRT, PCMTD2, CD55, IL17A, PGK1, CTSE, ASRGL1, MAP3K5, VTCN1, GADD45B, ASAP1, ATP5F1E, VDAC2, CFH, GNLY, ATP8B1, MYC, SIRPG, AGMAT, KIR2DL4, MMP28
